Paper: PMC12536588
Source: Rummagene, which extracts columns of genes from supplementary tables. Genes are given as human symbols even where the study used another organism, and not in the table's order.

Column: mmc1.pdf-4-Unnamed_0
Genes (7): CCL24 CXCL1 CXCL2 IL13 IL17A IL4 IL5
